Gene lists read by software from the paper's tables and supplementary files (Rummagene). Names were converted to human gene symbols, whatever the organism studied; row order is not kept.

Genes (29): ACSL4, SIRT1, CLEC12A, SMARCE1, PLXDC2, SACS, GAS7, ORAI2, TOB1, DNAJC10, HIF1A, EIF4G2, BCL2L11, MEGF9, LCP1, ITGA5, ZNF516, CLEC2D, MLLT6, MSL2, KCTD12, DDX3X, SGMS2, ASAP1, TOB2, TMOD3, RAB11FIP1, PABPC1, AGPAT4
Column: 44161_2026_887_MOESM2_ESM.xlsx-Human_Mouse_RNA_gene_overlap-Unnamed_1

Genes (43): TNFAIP3, HIGD1A, GADD45B, NFKBIZ, LRPAP1, GATM, LSMEM1, COMMD10, ANKRD37, TNIP1, NR4A3, HIVEP2, CFH, LARP1B, SESTD1, NR4A2, LRG1, PGK1, KLF4, PTGS2, TUBA1C, FOXP4, SLC15A2, CHKA, TEX14, FN1, DIP2C, EPRS1, PRDX2, MID1, EHD1, EIF3J, NFKBIA, FOSB, ZNF667, TTC19, ABCC1, VEGFA, FAM162A, FNBP1L, LDHA, EDIL3, GLIS3
Column: 44161_2026_887_MOESM2_ESM.xlsx-Human_Mouse_RNA_gene_overlap-Unnamed_2

Genes (11): VCAN, TIPARP, PID1, NFKB1, ABCA1, NLRP3, MPP7, F13A1, RTN1, ATXN1, RBPJ
Column: 44161_2026_887_MOESM2_ESM.xlsx-Human_Mouse_RNA_gene_overlap-Unnamed_3

Paper: PMC13759310
